Gene lists read by software from the paper's tables and supplementary files (Rummagene). Names were converted to human gene symbols, whatever the organism studied; row order is not kept.

Genes (15): NUMBL, HEY2, DLL4, DLL3, HES3, NOTCH4, DLL1, NOTCH3, HES5, HES1, NOTCH1, GAPDH, HEY1, NOTCH2, NUMB
Column: v1.xml-Table_2-Gene_Name

Paper: PMC8885976
